Paper: PMC3151483
Gene lists read by software from the paper's tables and supplementary files (Rummagene). Names were converted to human gene symbols, whatever the organism studied; row order is not kept.

Column: 335_2011_Article_9330.nxml--Loci
Caption: the lack of the corresponding protein and, so far, to modest PD-associated deficits (Table **3**)  Summary of genetic PD perturbations and available genetic PD mouse modelsSNCAPARKINPINK1DJ1LRRK2ATP13A2PARKIN + PINK + DJ1UnknownUCHL1GIGYF2HTRA2PLAG6AAOPDFBXO7
Genes (10): ATP13A2 FBXO7 GIGYF2 HTRA2 LRRK2 PARK7 PINK1 PLA2G6 PRKN UCHL1
